Source: Rummagene, which extracts columns of genes from supplementary tables. Genes are given as human symbols even where the study used another organism, and not in the table's order.

Genes (14): BMAL1, BMAL2, CLOCK, CRY1, CRY2, NPAS2, NR1D1, NR1D2, PER1, PER2, PER3, RORA, RORB, RORC
Column: 41598_2024_Article_67559.nxml-Table_1-Gene

Paper: PMC11266536
